Paper: PMC11078740
Gene lists read by software from the paper's tables and supplementary files (Rummagene). Names were converted to human gene symbols, whatever the organism studied; row order is not kept.

Column: 41380_2023_2317_MOESM3_ESM.xlsx-Figure_2_Interactions-ENTITYA
Genes (211): NR2F1 XPO1 KDM4B DYRK1A PAK1 SYNGAP1 AUTS2 SYT1 KDM5B MEF2C SNX5 ERG HNRNPH2 APBB1 CLN8 EP300 ZMYND8 CDKL5 ESR2 DNMT3A CASK NTRK1 RHEB ADNP NTNG2 NLGN4X AVPR1A THRA DLGAP1 BTRC HTR1B PTCHD1 CSNK1E WNT1 GFAP TBR1 CDH9 CTNNB1 SRGAP3 RAC1 DPP10 TRIO DRD3 ANKS1B CREBBP NRCAM NRXN1 ARHGEF10 NXPH1 PTPRB NTNG1 DVL3 SYNJ1 SET MTF1 DDX3X PRKCB ZMIZ1 SMARCA4 NSD2 APBA2 DPP6 KLF16 PRKD1 ANK3 TM9SF4 LRRC4C SMURF1 OXTR XRCC6 BCORL1 HDAC4 KAT2B FOXP2 PCDH19 NLGN2 TRIM33 FGF14 PLAUR CDH10 WDFY3 KDM6A KCNQ3 DMPK OPHN1 TNRC6B DOCK1 TSPOAP1 CADPS2 CDH11 MIB1 PPP2R1B MKX ADORA2A CDH8 NFIA CADPS CAMK2A TSC2 MYO9B GPHN DLGAP3 ADORA3 HECTD4 PAK2 GRID2IP MYH9 STXBP1 SHANK3 MAPK3 AR TBL1XR1 SRCAP RIMS1 NLGN4Y PAX6 GRIP1 EMSY CAMK2B ZNF462 KIRREL3 HDLBP SMARCA2 NF1 PRKDC NRXN3 PHB1 HRAS SYN1 ANKRD11 RORA RIMS2 IGF1 SOX6 CSNK2A1 PRKN GNAI1 SETBP1 UNC80 ASXL3 ELAVL3 MECP2 DRD1 UNC5D CTNNA3 KDM4C CTNND2 IQSEC2 PPM1D CUL3 DOCK4 ASH1L TCF4 CDH22 RPS6KA3 SKI DIP2A PPP2CA RIMS3 NFIB NRXN2 PHF12 HOMER1 NR1D1 DLG4 IRF2BPL MSX2 DRD2 TBX22 ARX CDH13 FMR1 DLX2 CSMD1 TSC1 PTK7 FGFR1 TSPAN7 KCNQ2 RAD21 AVPR1B CTTNBP2 PRKCA ANK2 CLASP1 BRD4 ADRB2 DCC CNR1 RAI1 MYO5A DLGAP2 CHD8 USP9X CAMK4 SATB2 CHRM3 KDM5C CD38 PTPN11 NLGN1 WNK3 PREX1 EPHB2 NLGN3 FHIT SYBU SYN2 SYP CC2D1A LRRC4

Column: 41380_2023_2317_MOESM3_ESM.xlsx-Figure_2_Interactions-ENTITYB
Genes (198): CREBBP GABRA4 HOXA1 DLG1 CACNA1A PRKD1 BRCA2 PPP2CA PAX5 KIF5C KCNMA1 GNAS SCN4A SOD1 NRXN3 CACNA1B CASK RAC1 SYNGAP1 YY1 ARHGEF9 PREX1 PRKDC SCN9A GRIN2B KCNQ3 FEZF2 TCF4 HRAS TBR1 LRFN2 NCOA1 SHOX SF3B1 NRXN1 DLGAP1 LZTR1 SCN2A OXTR STX1A PLN SHANK2 SYNCRIP ARX PRKCB VAMP2 GRM5 BRD4 GABRA3 SMAD4 NTRK2 ZBTB16 PTPRC RPS6KA2 PIK3CG DPP6 RHEB KCND2 HDAC4 TERF2 GRIA2 LRRC4 TSHZ3 SOX5 NRCAM MYLK NRXN2 TSC2 DLX2 PACS1 SET PAK2 PTEN PAK1 ERBIN CACNA1D BRAF SYN1 SMC3 MET DCC MYO1E PPP1R1B WASF1 GNAI1 MTOR DOCK1 CLIP2 TCF7L2 KCTD13 CARD11 PER2 VDR SSRP1 DLL1 MYH9 EBF3 SMARCC2 NAV2 EP300 SIN3A PER1 LRP1 ERG KCNQ2 NLGN1 NR1D1 ITPR1 ACTB STXBP1 NLGN2 UPF3B DEAF1 FGFR1 ANXA1 PLCB1 DMD ADCY5 C4B DLX3 SLC12A5 SHANK1 SCN8A RIMS1 TANC2 TSC1 ANK3 CTNND2 ATP1A1 CTCF CACNA1C GFAP SDC2 DVL3 ADCY3 SYNJ1 PTPN11 MSX2 SHANK3 HNRNPU ANKS1B RGS7 CDKL5 DRD2 FOXP2 NFIX GRIN2A GRIA1 DLG4 CNTNAP2 RBFOX1 SPEN CTNNB1 ZMYND11 AGO2 KDM5C CTNNA3 TRRAP RAD21 RIMS2 RPS6KA3 ACE OPHN1 AUTS2 PBX1 EEF1A2 MAPK3 SNAP25 FOXG1 RIMS3 OXT MECP2 GRIN1 ARHGAP32 MYH10 GTF2I ITGB3 GRID2 CIC SCN1A WNT1 NPAS2 CSNK1E APBB1 EIF4E PCDH19 FBN1 UNC79 AR LRRC4C RELN RORA NR4A2 HMGN1 MEF2C RPL10 GPR37 ANK2

Column: 41380_2023_2317_MOESM5_ESM.xlsx-Sheet1-Entity_name
Genes (213): WNT3A ROCK1 DRD2 PAPOLA DRD5 SYN1 RDH10 DRD3 TYMS GPHN CLOCK NLGN1 CFL1 NR1D1 MAPK1 KIF7 PLCB1 CSNK1A1 NAMPT CDK5 MTR APBA1 HNF4A ALDH1A2 PRKG1 GNAQ MYO10 FSCN1 NFKB1 JUN DISP1 VASP HSD3B2 SNCA DBP TMLHE CSNK1D GLI3 ITPR1 CYP19A1 PPARG ADCY1 TH DHFR SCRIB PER1 CRY2 CRY1 HSD3B1 SEMA5A COMT DSCAM BBOX1 CSNK2A1 TUT4 PNMT PER2 WNT1 PER3 SYP SFRP1 PICK1 DVL1 RHOA ROBO2 PABPC1 NOTCH1 CDC42 DLGAP1 HES1 ADCY5 CYP2D6 PRKCA DBH MAPK8 SYBU ENAH BAIAP2 DAAM1 VAMP2 DLG4 RAPH1 CACNA1B RORB SHH STRA6 CYP26A1 CSNK1E GABARAP GLI2 PTK2 NEUROG2 NCOA1 HOMER1 TIMELESS RORA MAOA RBP4 RBP1 CREB1 RNMT CTNNB1 SYNGAP1 DDC LEF1 SHANK3 IHH DCC NR3C1 SHMT2 NFIL3 NEO1 DAPK1 PAH DNM1 MAPK14 SHANK1 PPP1CA DRD4 RGMA CAMK2A HSD17B11 SYT1 ARHGEF9 ALDH1A3 NPAS2 HSP90AA1 STAT5A GLI1 RIMS1 LRP6 CYP11B2 RXRA GSK3B GNAI1 ALDH1A1 BDNF GNB5 SMO RAI1 PPP1R1B PPARGC1A SNX9 RAC1 MTHFR RNGTT PTCH1 STX1A SREBF1 MAPK3 ALDH9A1 PLXNB3 FASN PRKACA SLIT2 RAMAC RAB3A SHMT1 ARHGDIA SFXN1 RARA SV2A GNAS UNC5A CYP21A2 NLGN2 NEUROG1 UNC13B WNT11 SIRT6 EVL ROBO3 SUFU CYP11B1 DRD1 RORC NR1D2 LRP5 TPH1 MTHFD1 WNT5A ASCL1 SRC ANKS1B GNAI2 CYP11A1 CYP17A1 RARG STAR GNAL STXBP1 SLC12A5 CACNA1A DKK1 HHIP ACTB ACTN1 SNAP25 STON2 RDH5 SERPINE1 BMAL1 RBP2 TUT7 SLC12A2 WNT7A MYC DHRS9 NRXN1 RARB PPARA SIRT1 NTN1

Column: 41380_2023_2317_MOESM7_ESM.xlsx-Supplementary_Table2-Protein
Genes (1865): DSCAM KCNQ2 OTUD7A NPTX1 UVRAG PFN1 ADAM17 PIK3C3 CEP76 TRIP11 UBE2I LZTR1 SOX4 OPRM1 NSD2 LRIG1 DAB2IP GPR183 HSP90AA1 TFDP1 BMI1 PPARA CTNNA3 HMGB1 L3MBTL2 UHMK1 EIF2B2 CCND1 MSTN DYRK1B ATOH7 SOX6 ARHGEF15 ATG13 IL3RA PTPRJ VPS39 SACK1G IFNG YWHAG SS18L1 WNT7B NPM1 HOXB7 ACTN1 DSCAML1 DUSP5 KITLG ERC1 CUL3 MAP1LC3C CTNNBIP1 ARHGEF6 RLIM SMAD4 SH2B3 RNF7 RAI1 MAD2L1BP P2RY1 NRXN1 IL10 HDLBP FHL1 KIRREL3 ARHGAP6 MYO10 ATG4B YWHAE HBEGF CAMK2B PRKD1 LRFN5 MC1R SELENOS SPART CASP9 WNT2B RNF26 HDAC9 PTGS2 KNL1 AVPR1A SNTB1 NODAL NIN EFR3A BCL3 PIK3R4 CDH13 PEX12 SPEN ARHGAP4 ATG14 TNFRSF21 RHOA PRKN DVL1 NEDD4L HHIP HOOK1 BAG5 RNF144B FGF5 CDKL5 XRCC6 ELAVL2 NRG3 STAT5A DRD2 PGR DIP2A LNX1 NUDT3 MMP1 PHF2 NRBF2 CAST GDF5 MAPK8 RIN1 STK39 ARHGAP12 NDEL1 TNF NR2E3 PJA2 SOHLH2 SQSTM1 PSTPIP1 CLCF1 P2RY14 HRAS SIK3 PDP2 MLXIPL EREG CNKSR1 IL7R MET DTX3L GCC1 CHEK2 UBAP2L STXBP1 DLX5 NPFFR1 ELAVL1 PTK2B APC HDAC4 FOXA2 NEDD9 MELK FOXJ3 ROCK1 PBX1 NR0B1 PTGES3 SAFB PCGF2 BUB1 TMPRSS2 LMAN2 MYC FYCO1 PLEKHA7 CAMKK1 USP37 ARVCF EIF3I HOXB8 TAGLN2 H4C1 FKBP5 TSHB CAPN3 FAM13A RING1 KMT5C IKBKB ESR2 KLF1 CAPN1 GPHA2 INCENP HDAC8 RAB6C MAPK15 GIGYF2 GALR1 UBIAD1 LY96 PICK1 KAT2A GSK3A MYOCD GOPC FGF2 LRRFIP2 F12 CAMK1 MVD ADA SOS2 NRXN3 PTPN14 CLK2 MTNR1B MDFI ACP1 APBB1 ARMC10 RXRB ARHGEF9 OTUD7B IL19 GPHN EGLN1 PYHIN1 CTBP1 TBR1 IFNGR1 SLK ESR1 IL26 FGF12 CLASP2 RAD21 DEF6 RUBCN RCAN1 BRIP1 RORC CTCFL PIAS1 PDGFRB CDK5 CD22 LHX3 GNGT1 APLNR HTR1B SHANK2 GTF2H2 MUL1 STAT3 EID1 TRIP13 SH2B2 MAGEA3 MAST3 PAFAH1B1 FOS FLT1 STAG2 APAF1 FOXA1 PIAS3 TERF2 FGR ERBB4 PPBP BAD KCTD13 HACE1 VAV1 PALB2 PTPN11 CHRM2 BRD4 RGCC KDM5A ARHGAP22 IKBKE LTBP1 HDAC5 NEK11 SRCAP CDH2 UBE2D2 CDKN1A BRSK2 PRKCB OPRK1 SMARCA2 ZC3H12A PABPC1 GTF2B PLPPR1 IQGAP1 CHUK RACK1 AHSA1 GLIS1 FLT3LG ITGB4 RBL2 ZNF322 SMAD5 ATAD5 BNIP2 IL22RA1 SSTR3 CTNND1 PTPRD TRIM13 SLA2 PPARG KRT1 STAT1 TCF3 CSF1R LCK NDFIP2 TP53 LIFR RASGEF1B CEP192 PLK1 RANBP9 IL10RB DVL2 SARS1 MAPK10 WNT6 SEPTIN4 KAT6A KLF9 RAD1 CEBPA KLF2 THRB IRS2 GAN CDH12 TNPO1 DUSP22 PEX1 PPP4R3A NR1D2 RWDD3 SMAD3 RNF185 MAPKAPK5 ARID5B GPR84 STK17A CD3E PEX6 OPRD1 NFX1 ASH1L SNX9 ABR FMR1 MMP3 OGT PTK2 DLGAP5 GFAP LRRFIP1 ZIC1 SAV1 PTGFR PLXNB3 CSF2RA ARHGAP31 SREBF1 AURKB OFD1 ARHGEF19 NRG4 CNR1 CHRNB3 LTK PRKACB TSPAN33 BMP10 FFAR2 NLGN2 DIAPH1 STAT2 TBX3 CHL1 ITSN1 CDH22 SYK CDC73 KDM5B IPO5 ARHGAP35 NR0B2 DCTN6 TFAP2B TEC MKNK1 DYNLL1 NCOA2 FBXO5 NR3C1 RASSF1 CDKN2AIP PIK3CA KISS1 MAP1LC3B IDE DAXX PTPN13 FGF17 UBE2D1 RBBP7 FBXO33 MAPK3 ARHGEF10 PPM1F PAX5 ARHGAP19 SP3 PARD6A PAK3 TANK ZIC3 FBLIM1 CSF2 ARHGEF28 LAT CBLB NKD1 MCRIP1 PTPRE ZBTB20 CDK6 AKT3 NTF4 SPI1 ATG9A SH3KBP1 NTNG2 DNM1 NSD1 ARHGAP28 CDH15 CHKA GABARAPL1 FGF18 PHF7 RANBP17 WNK1 FGF11 DRD3 ERBB3 IL5 ATG3 FURIN ETS1 ROR2 HDAC2 ARHGDIA PSENEN SNW1 NCOA6 VAV2 HEY1 SMURF2 SRSF2 TAB3 FGF4 ASXL2 FBXO11 AKT1 GPR132 PMPCB NFATC4 CTF1 ROR1 HTR1A OXGR1 CELF6 KRT14 USP8 ASXL1 OPTN IFIH1 COL3A1 FHL2 APBA3 PRKCA SPRY1 WNT9A RALBP1 RUNX1 ARNT AGRN EIF2B1 SREBF2 ADRA1B FOXC1 TLK1 BCL2L11 FGD1 IL13RA1 HMBOX1 PTPA WIF1 FGFR1 ASH2L CDK2 C1D PLEKHG1 BMP1 P2RY4 DYRK1A AMHR2 MMP2 IL6 ARAP1 SMAD7 PTGIR SYDE2 E2F4 ARHGEF17 PCBP2 PTEN RB1 VHL PDE4DIP ARHGAP26 CSNK1G2 SYNJ1 CSN1S1 TRAF6 HNF1A MC3R AMBRA1 KMT2A KDR MEF2A YES1 PTPN2 ELAVL3 DISC1 USP15 PORCN ZNF292 DUSP19 FBXW12 PTPN12 ENPP1 RARB SIRT2 FER CEBPB SETD2 SOCS5 DLC1 CCP110 HIPK2 PAXIP1 NDFIP1 ARAP3 PABPC4 TIMP2 DCAF7 TUBB NTNG1 DAAM1 STIL YIF1B TIAM1 UBQLN2 TCF4 ADRA2A FYN EPHB2 IRAK1 NLRX1 EIF5A BCL9 PDX1 BID INS IL4 CCNE1 MAX ARHGAP5 PPP2R5D CDH1 PTK6 TSC2 RND1 VRK1 RPA1 ANXA1 ANP32A EIF4G2 ECT2 JUN DOCK7 MARK2 IL21R GPR174 DUSP2 KRAS ARHGAP27 ITK COPS5 LRP1B UBE2E3 NR2F1 KLF10 NTN1 NPFFR2 RASA1 PHIP SOX3 CDH3 MARK3 ZNF318 S100A4 E4F1 SENP1 ADIPOQ CDH4 NFKBIA PTPRC IGF2BP1 CDC25C PDHX ADGRG1 DLX2 BARD1 METTL3 CALM2 NCOR1 ATF6 MAP2K2 NLGN1 FGF1 PPP2R2C SMARCB1 SHC3 USP28 DDX3X GOLGA7 PPP2R5A UBE2K IMMT FGFR4 TAGAP CALM1 DNMBP CDKN2C TCAP TBX21 TRAF2 INSR ST6GAL1 FGD2 MAP3K10 MAPK1 PRKDC IRS1 SMARCD3 CC2D1B CDK1 FSTL1 CR2 S100A8 PEX2 CDK20 RASSF6 CALM3 TGFB2 NRG2 ARHGAP29 ARHGAP30 UBASH3B ARHGEF25 FGFR3 DDB1 RAD50 GCG RIPK1 NR1D1 USP10 FOXS1 DOCK1 NFIX GAB1 IL2 IL4R TAB2 P2RY10 BMP7 SFRP1 IL9 RASSF5 WDHD1 GRB7 UBE3A FASLG CNKSR2 ARHGAP11B NOG DDR1 SPOP PTN PDPK1 FGD5 NCOR2 CNR2 IFNL2 KIF5A FAM107A CRHR1 PTMS NFYA ARHGEF26 EGFR MZF1 FBXO32 FOXO3 IGF1 RPL10 MYH9 TNFRSF10A KLF16 GALR3 PHF1 MTCP1 PDGFRA WT1 CDH17 NRAS BLVRA CDKN3 SGK3 WLS MST1 CDK2AP1 MTMR4 ELAVL4 TSC22D3 PRKCZ TIMELESS UBA52 DOCK10 TCL1A BCORL1 TSPOAP1 CBL PLCE1 FKBP15 BMP2 FRS2 MYO5A GDF11 CGA INHBA NUDCD2 XAF1 CDON MAP3K3 PML PELP1 FGD3 CLU FOXN3 GNA13 PIK3AP1 GRK6 CTNNB1 IL10RA GREB1 TGFB3 GDF6 YWHAZ WNK4 TET1 CAMKK2 MEF2C BCL10 LEP NTRK3 TP53INP1 CTBP2 MN1 SIK1 GRB10 HLX TRAPPC9 SORBS1 PAK6 MRTFB HIF1A PAK1 IGF2 MAST2 MUTYH RABGEF1 KLF11 LHX2 ZFYVE9 RABEP1 ETV3 SND1 NF1 RPN1 IL7 ABL2 MYOM1 TRIM23 PAX2 RPS6KA3 SOCS6 RIMBP3C MYBL2 MSL2 TSSK4 IL31RA VCP MYO1E RAC1 TRIM25 INPPL1 SKP2 CNBP STK11 TOPBP1 PKNOX1 LRRC4B IL22 PELI1 STYX BRAP YY1 FZD3 NBR1 P2RY6 IL11 CENPK AIP WSB1 RIGI CEP63 RABGGTA ROCK2 DISP1 ZNF462 TICAM2 MTSS1 CARD9 DCC PLAUR TBX2 WNT1 KHDRBS1 CDH10 MCF2 GTF2H1 FBXW2 PLK2 EPHB1 USP22 TYK2 UBE4B PRMT1 MRTFA GATA4 NTN4 BTK LTBR PPM1A HRH4 SCAND1 TRH MAP1LC3A ADAM9 CTDSP1 PREX2 OPRL1 PRKAA2 MAPK12 ITCH POMC TRIM33 PRKAA1 NLK TAX1BP1 ZMYM2 EGLN3 USP7 NTF3 RFWD3 CDH18 CDH11 CNTF ATG101 MCF2L CDK8 CDH7 DDX21 ADRA1D RNF144A SOS1 EFNB1 MAP4K1 GATA2 HTR1D YWHAQ MAF NSD3 SGK2 CDH9 TRAF7 WNT11 ID2 RORB KLF13 TRIO CLOCK SRC TRIM21 ARHGAP33 SIK2 PKM MAP4K5 NRG1 TET2 ADRA2C SMAD1 PPM1E TBX22 SLBP FBN1 TTN RNF111 PIM1 TLR9 GNG12 BRAF CDH20 CYSLTR2 MDN1 GSK3B BDNF SERPINA5 VEGFA SMG1 IFNL1 CASK JAK3 KLC2 TRIM47 SIN3B UNC5B IL3 CRK PPP4C CBX3 GFI1 IL6ST GNA12 RAB5A PKN1 MAPK7 WAC CGRRF1 BRD3 TCEA1 EFNA2 ANK2 FHIT ARAP2 CDC14A METTL21C DDX5 EYA3 MLF1 TRAF3 GRK3 MTA1 IKBKG GEM DUSP9 CREM PLCG2 HDAC1 PLEKHG5 DUSP8 NRTN CNOT4 ADIPOR2 RAD23B EIF2B4 UBE2L3 HTRA2 TNFRSF25 DIABLO ARHGAP9 PRKCE PPP2R2B TRIM65 MYCBP2 PRMT5 GNG2 TJP1 SHANK1 MECP2 RNF149 EP300 BRD2 SRGAP2 NUMA1 MCTS1 FBXO7 CAMK4 FANCM STK4 RAPGEF5 ZFPM2 BMPR1A MAP3K8 RNF4 NCOA4 ANGPT1 SUN2 PPP6C ARHGEF5 IST1 IQSEC2 THEM4 PIK3R1 TICAM1 CASP8AP2 PTP4A2 IL2RG PEX14 ATG7 DLGAP1 PPP2CB KDM3B MSX1 PTHLH DMPK GRB2 WHR1 PDZD11 POU3F2 NRCAM RIMBP2 POU1F1 EIF2B3 MAP4K4 HIC1 CYCS PERP NDN KLF4 CASP12 IRF2BPL SSTR1 BTC CDH16 TRIM28 MSC BMX TNFRSF1B TRIM8 FOXP2 IRF3 TARDBP PRKCQ ARHGAP21 MNAT1 USP13 TLX3 PLEKHG6 BANP CCAR2 MYD88 MUC12 DOCK4 GNB3 UBE2O SHC1 POT1 SKI PLEKHG3 SGK1 CD300LB BORA RANBP2 S1PR1 PDGFB ADRA1A SARM1 PRKACA CSNK1A1L CHN2 BCOR AFAP1L2 WNK2 NEK6 DOT1L ALK AXIN1 UBE2N RBPJ TSC1 EGR2 RNF38 DTX1 MAPK14 RAPGEF6 MAP4K2 EPS15 TIAM2 PTPN21 RARG ASXL3 RPS6KA2 TMED5 CASP3 HIF3A STARD13 FKBP4 S100A9 ARHGEF3 MAT2B ACVR1B KLF3 ARHGAP40 SH3BP1 PJA1 RAB39B PDYN ARHGAP15 FNIP1 PIM2 MYO9A TET3 MUC1 PI4K2A DEAF1 TSPAN7 NFASC MAVS UBXN8 FRAT2 ARHGAP20 TOMM70 SH3GLB1 SPRY4 TRPM7 KIF7 SF1 PIM3 ELK1 ANGPT2 TTC5 BIRC6 RACGAP1 CTTNBP2 HSPA1B NMUR1 FOXH1 TRHR SUN1 BMPR2 COLGALT2 HRH3 TFAP4 DLGAP3 MALT1 PRKAG1 SYN3 CBFB CHD8 HABP4 CDH24 AFDN APH1B PAX3 AR CLK4 SRGAP3 ASCL1 SSTR5 ATP6V1H AKT2 PTPRZ1 PEX5 SRGAP1 SOHLH1 TNFRSF1A KMT2D PHLPP1 ACD LBX1 CBX4 PRDM1 LARP4B EXTL1 ARHGEF4 FOXO1 TP53RK KMT5B MAML3 ATM AKAP5 CDC25B ADIPOR1 HSPA9 CBY1 NKX3-1 UBXN2B HTR1F CARD8 XIAP ACVR2A MMP9 SYVN1 PCSK6 ZDHHC9 UNC5A TTC3 RPA2 SSTR2 NLGN4X FRG1 MAP3K2 TBK1 NTRK1 ULK2 OXSR1 CREB1 BRCA1 RNF220 RAB6B STARD8 TGIF1 CENPX F7 TRIM32 BMPR1B MEN1 DOCK3 DENR ARHGAP44 PPARGC1A STYK1 LRRC4 FLT4 POU4F1 IL15 PIN4 WNT3A HECTD4 TBL1Y THRA CHN1 CRH NET1 NLGN4Y HNF1B NFIA BAZ1B CLSPN SCAF11 P2RY2 GRB14 UBQLN4 CSF3 MAST1 HOXA9 MDC1 APPL1 KLK3 ULK3 AVEN RNF123 CREBBP LIF ZFX CDK5R1 SMURF1 CSAG2 PCM1 SKIL RFFL NCSTN FGG SPX ADRA2B NPFF CTDNEP1 PRKCG SYN2 RASGRF2 NUP214 IL23R ANKS1B CEP152 APBA2 ZEB2 MUSK PHB2 TOPORS CARD11 PTPRR CEP41 RBX1 PRKCH BMP4 KAT5 GADD45A UNC5C PIAS4 CHD2 PTPN7 CREB5 BLM DUSP10 RIMBP3 LMTK1 BBC3 DNM2 USF1 CASP7 JAK2 TRIM38 MAPK13 SCARB1 PINK1 FBXO25 CARM1 SPRY2 NCS1 UIMC1 SPDYA ZNF304 DACT2 CDK14 PTK7 TLR2 CYLD CSNK1G1 APH1A MECOM GNG3 DYRK2 EID2 WNT3 AURKA SIM1 STIP1 FGF14 HSPA2 EPGN RNF5 HIPK1 WNT16 GPR34 EPAS1 MAGEL2 PBK UNC5D ANGPTL1 SMAD6 CHRNA7 GATA3 KDM2A KAT6B KISS1R DTX4 IL23A FAM8A1 RAC2 SRP54 IL13 RPS6KA4 DHCR24 ABL1 PAX7 TNK2 WNT8B UBE2G2 PEBP1 RALGDS GPR55 TNFAIP1 VEGFD PTPRA IL20 RUNX2 BIK UBR5 MMP14 MDK IL2RB PAWR HYDIN CDX2 GGNBP2 NHLRC1 BICDL1 PRP4K ZNF384 COPS3 AGTR2 CSMD1 ID3 CDR2 NRXN2 PHLPP2 IGF1R GABARAPL2 AIMP1 IL21 GDNF HMGA2 CDK3 GRIP1 SLA FBXW7 TSHZ3 STK40 LTB4R2 BCR RNF41 OSM LTB4R RANGAP1 ARHGAP8 STAT6 TAOK3 FNTA GABARAP GMIP FZR1 GMPS HDAC3 TCL1B CDH5 PTPN3 MAGEC2 WNT8A PTGER4 DDX41 AKAP11 ZNHIT1 CDK5RAP2 RSPO1 RIMBP3B KCNQ3 PEX26 ZFP91 DAPK3 IL22RA2 FAM13B NCOA1 VCPIP1 PSEN1 RPGRIP1L AUTS2 ADORA3 NHERF1 CSNK2A1 VPS18 MAP2K5 PTH NGF RAP1GDS1 ARHGAP10 CCNF MRE11 ZNF165 PLEKHG4B HECTD1 FGF13 TNFRSF13C RET STRADA TRIM39 DDX1 SYNGAP1 TNFRSF10B PHF12 NCK1 ADORA1 ARHGAP23 TGFA LPAR5 CSNK1A1 DACT1 LRFN4 SIM2 CSF1 GPSM3 FRAT1 MYLK3 NLGN3 EGLN2 RIT1 FUS SPATA13 KSR1 FBP1 SOCS1 CAPRIN1 HDAC11 PAK4 CTDSPL PTPRF CAMK2G UBC TRAF1 FNTB PTPRK TLE4 HIVEP2 PDK2 CD19 HECTD2 FBXL12 CXCL1 MDM4 MYLK2 SST PLAU SRP19 CNOT9 PRKCD NPBWR1 LEPR PIK3CG NFIB DAB2 WNT7A KLF8 GPR35 RAB2A CUL5 COL21A1 MARCHF9 ARHGEF12 PTMA FPR1 GAB2 NFKB1 INPP5D CAMK2D SNX5 HNRNPH2 VAV3 PLEKHG4 CDH19 BCL2 AKAP8 SMARCAD1 GHR PPM1D PARL FERMT2 HES1 MIB2 PTPN6 RANBP3 PIN1 CCNY ARHGAP11A AKAP13 CHEK1 NEDD4 ARHGAP1 PTGER1 TAF1 IFNLR1 GRIPAP1 PATZ1 DLGAP2 LRRC4C TRIP10 KEAP1 ZFP36 WNT5A CD28 KPNB1 MYOD1 RNF11 MYOG NRP2 EPN1 SP1 ZNRF1 HERC2 RYBP USP9X ARHGAP39 MAP3K14 MKX JARID2 IRF9 ABRAXAS1 ADNP UHRF2 E2F1 IL1RAPL2 CAMK2A CTNND2 FLT3 PTPN1 BMAL1 AXIN2 PLK3 SNIP1 RABGGTB JAKMIP1 AP2M1 WNT10B CHFR CHRM4 ZMYND8 PRSS21 FOXD2 WNT5B CALU ECSIT SATB2 SOX9 OPHN1 RNF128 HRK FAS RAB6A ACVR2B TMED10 CTDSP2 NBEAL2 NFKBIE IL1RAPL1 KCTD10 FOXF2 THBS1 CDH6 TEK RNF126 RASGEF1A SH2B1 PPP1R9B WDFY3 RIT2 SOX17 POU4F2 NR2F2 SIRT1 SMAD9 DPP3 CDO1 MAP3K7 MYO9B TCOF1 IL31 COLGALT1 PARP1 CSDE1 GATA1 RELA MTNR1A FGF3 KIF1C PPFIA1 CDKN2B FRZB S1PR5 SDCBP RPS6KA1 PLCG1 GLDN CRTC3 IFNGR2 RNF115 FGF6 KIT PTPN5 TGFBR1 PDP1 BIRC3 UNC80 CDK4 ZEB1 CSRP3 SSTR4 NAIP C1QBP RPS6KA5 ANKRD6 CDH23 EIF2S2 CDC25A WWTR1 TNIK RAD9A CAPN2 FFAR3 DOK3 KDM4C CRTC2 FKBP1A PRKACG FNIP2 HHAT DDIT3 UBE2V1 ZDHHC2 IL20RA NOTCH3 IL15RA NFIL3 HTR1E GALNT8 CD40 SNX6 RLF MDM2 RNF8 CDH8 ATR ANGPT4 CDKN2A ING1 RNF34 NEK9 RITA1 ACVR1 RBM15 GNB1 BCAR1 MAD2L2 SH3RF1 SUFU PPM1L ADRB2 PREX1 ZNF804A KPNA1 HDAC6 NGEF HIPK3 HOMER1 OTUD5 RASGEF1C CRIPTO TBL1X COL1A1 POU5F1 ARHGEF2 PTPRT STING1 GPC4 NBN FLI1 GTF2I COP1 RAF1 EIF2S1 ZMIZ1 EYA1 DDR2 TP53INP2 JAK1 SOCS3 ARAF NOS1 TRIM41 BTRC P2RY13 RALY DDB2 SIRT7 TRIP12 DLGAP4 PRRX1 PXN PPP1R9A GNAQ ERN1 FGD4 OBSCN CD2AP VEGFC HSP90AB1 CORT BECN1 DUSP6 JDP2 ZFPM1 FGFR2 POGZ WNT10A NXPH1 BNIP3 G3BP2 DHPS HSPA1A PTPRG PKMYT1 PRDM16 KAT2B MAP4K3 CDK11B RFX1 F2RL2 ACAT1 FES HCK ARHGEF11 MACC1 ELMO2 PDGFA RNF138 HGF F11 CSNK2A2 ARHGEF1 FGF10 SYN1 DACH2 IL5RA HAT1 WNT9B DRD4 MOV10 DOCK8 EPHA2 SHANK3 MAML1 RORA STAP1 IFNL3 DZIP3 PTCHD1 P2RY12 ENO1 VRK2 H2AX CKB LYST DPF2 EIF2B5 BRMS1 WNK3 GIT1 BAP1 CIITA ID1 APBA1 PVR ATXN1 SUMO1 SMARCA4 RNF31 PPP5C

Column: 41380_2023_2317_MOESM7_ESM.xlsx-Supplementary_Table2-Most_proximal_SAFRI1_protein
Genes (107): SHANK3 SOX5 GNAI1 TCF4 STXBP1 CSDE1 HECTD4 TSHZ3 KMT2A SYNGAP1 CASK DNMT3A DYNC1H1 PACS1 NF1 ADSL HNRNPU PTEN NLGN2 ANK2 VPS13B CUL3 NCOA1 MEF2C PCDH19 TAOK1 SCN2A TEK TSC1 SCN8A MAGEL2 EP300 PTPN11 GRIN2B KDM5C FOXG1 WDFY3 KDM6B TSC2 DHCR7 GRIA2 SIN3A CTCF DEAF1 PAX5 IRF2BPL DSCAM CACNA1C GIGYF1 SRPRA DLG4 CTNNB1 ANKRD11 SCN1A DPYSL2 PTK7 NRXN3 NRXN2 CDKL5 CACNA1A FOXP2 PPP5C CHD2 SMARCA2 SYN1 ASXL3 MEIS2 BRSK2 NRXN1 MED13 TBL1XR1 TBR1 KCNB1 TCF7L2 SKI ARHGEF9 KMT5B CREBBP TRIO BRAF ZMYND8 DIP2A DYRK1A NIPBL MECP2 KCNQ3 GFAP SMARCC2 PHF2 TLK2 CIC UBE3A SMARCA4 CSNK2A1 LDB1 ANK3 LZTR1 HRAS RELN KDM5B RIMS1 SON SHANK2 NR4A2 ACTB LRRC4C SPAST
